Source: Rummagene, which extracts columns of genes from supplementary tables. Genes are given as human symbols even where the study used another organism, and not in the table's order.

Genes (8): DCN ECM2 FMOD NYX OGN OMD OPTC PRELP
Column: biomolecules-10-00080.nxml--N-End_Cysteine_Motif
Caption: of the cleavage sites lead to numerous possibilities of SLRP fragments to be produced (**Table 3**)  Specific cleavage sites among the SLRP family in the skeletal tissuesMMP2MMP3MMP7MMP-13-ADAMTS-4 ADAMTS-5MMP-2 MMP-7MMP-7HTRA1

Genes (5): HTRA1 MMP13 MMP2 MMP3 MMP7
Column: biomolecules-10-00080.nxml--Protease

Paper: PMC7023458
